Paper: PMC13776222
Source: Rummagene, which extracts columns of genes from supplementary tables. Genes are given as human symbols even where the study used another organism, and not in the table's order.

Column: 12974_2026_4012_MOESM1_ESM.docx-2-Gene
Genes (11): ATP6V0A1, ATP6V0B, ATP6V1A, ATP6V1H, ITSN1, KIT, LYN, MLC1, MYH9, NEDD4L, SYTL4
